Gene lists read by software from the paper's tables and supplementary files (Rummagene). Names were converted to human gene symbols, whatever the organism studied; row order is not kept.

Genes (37): MOV10, DGCR8, IGF2BP2, IGF2BP1, PTBP1, TARDBP, EIF4A3, ALKBH5, U2AF2, FXR1, CSTF2, LIN28A, CPSF3, UPF1, CAPRIN1, ELAVL1, FUS, STAU1, AGO2, ZC3H7B, WTAP, IGF2BP3, METTL14, AGO3, TAF15, RBM10, EWSR1, HNRNPH1, PUM2, QKI, FXR2, METTL3, CTCF, LIN28B, AGO1, AGO4, RTCB
Column: 13059_2014_537_MOESM2_ESM.xlsx-Sheet1-RBP

Paper: PMC4272801
